Paper: PMC9396076 (part 1 of 2)
Gene lists read by software from the paper's tables and supplementary files (Rummagene). Names were converted to human gene symbols, whatever the organism studied; row order is not kept.

Column: mmc7.xlsx-Cell_cycle_proteins-Unnamed_2; mmc7.xlsx-Cell_cycle_proteins-Unnamed_6
Caption: Supplementary Table S6
Genes (34): ACTC1, AURKA, BCL2L13, CHEK1, DNMT1, EIF3A, EIF3D, EIF3G, EIF3I, EPSTI1, ERH, FMR1, GNAI3, HNRNPK, MAD2L1, NUP133, PARP16, PCNA, PSMA1, PSMA3, PSMA6, PSMB1, PSMB5, RAN, RPS12, RPS13, RPS20, RPS21, RPS27A, RPS3A, SNRPE, STAU1, TACC3, TUBA1C

Column: mmc7.xlsx-TFs_and_TF_co-factors-Unnamed_2; mmc7.xlsx-TFs_and_TF_co-factors-Unnamed_6
Caption: Supplementary Table S6
Genes (17): CDK7, CHEK1, COMMD1, CPEB1, CRK, DNMT1, FLNA, HABP4, HNRNPK, NCK1, NPM3, PIK3R1, RAN, SIN3A, SUMO1, TRAFD1, TRIM28

Column: mmc7.xlsx-Epigenetic_proteins-Unnamed_2; mmc7.xlsx-Epigenetic_proteins-Unnamed_6
Caption: Supplementary Table S6
Genes (12): AURKA, CDK7, CHEK1, DNMT1, DPPA3, HUWE1, PCNA, SIN3A, TEX10, TRIM28, UBE2T, UHRF2

Column: mmc4.xlsx-Sheet1-Unnamed_2
Caption: Supplementary Table S3
Genes (172): AARS1, AASDHPPT, ABHD16A, ACCSL, ACTC1, ACTL8, ADAM15, ADRM1, ALG13, AP1S1, APLP2, APOOL, ARFIP2, ASMTL, ATP2B1, ATP5F1E, ATP6V1G1, AURKA, B3GNT2, BCL2L10, BCL2L13, BLMH, BOD1, BUB1B, CALU, CAMSAP1, CAPRIN2, CASP3, CCZ1B, CD81, CDCA3, CDK7, CEP250, CHEK1, CHP1, CIRBP, CKS1B, COMMD1, COX17, COX5B, COX6B1, COXFA4L3, CPEB1, CPS1, CPT2, CRK, CSF1R, CSTB, CTSB, CTSD, DEPDC7, DHX15, DNMT1, DPEP1, DPPA3, DPPA5, DPYSL5, EIF3A, EIF3D, EIF3G, EIF3I, EIF3J, ELAVL2, EML4, EPSTI1, ERH, FAM114A2, FAM13A, FASN, FLNA, FMR1, FOCAD, FSCN1, GIT2, GNAI3, GPHRB, GRB7, GSK3A, HABP4, HNRNPA1, HNRNPA2B1, HNRNPF, HNRNPK, HPF1, HUWE1, IGSF10, KIF2C, KPNA7, LAMB1, LARP1, LDHA, LGMN, LIMA1, MAD2L1, MAP2K1, MCM2, MFN1, MRC1, MTR, NAA50, NCK1, NDC1, NLRP4, NPM3, NRAS, NUP133, OOSP4A, OPALIN, OSBPL8, PALM3, PARP16, PCNA, PDLIM2, PGA3, PIK3R1, PPA1, PROSER1, PSMA1, PSMA3, PSMA4, PSMA6, PSMB1, PSMB5, RAB6A, RAB7A, RAN, RBPMS2, RHEB, RIOX2, RNF114, RPL37A, RPS12, RPS13, RPS20, RPS21, RPS25, RPS27A, RPS3A, SIN3A, SLC25A22, SLIRP, SNRPE, SOD2, SPDL1, STAU1, SUB1, SUMO1, SUMO2, TACC3, TEX10, THOP1, TMEM109, TMEM41A, TOM1L1, TRAFD1, TRIM28, TTC16, TUBA1C, TUBB, TUBB8B, TXN2, UBE2C, UBE2T, UHRF2, UPF1, VAMP7, VIM, VLDLR, VPS28, VPS29, WEE2, XPO1

Column: mmc4.xlsx-Sheet1-Unnamed_7
Caption: Supplementary Table S3
Genes (170): AARS1, AASDHPPT, ACCSL, ACTC1, ACTL8, ADAM15, ADRM1, ALG13, AP1S1, APLP2, APOOL, ARFIP2, ASMTL, ATP2B1, ATP5F1E, ATP6V1G1, AURKA, B3GNT2, BCL2L10, BCL2L13, BLMH, BOD1, BUB1B, CALU, CAMSAP1, CAPRIN2, CASP3, CCZ1B, CD81, CDCA3, CDK7, CEP250, CHEK1, CHP1, CIRBP, CKS1B, COMMD1, COX17, COX5B, COX6B1, COXFA4L3, CPEB1, CPS1, CPT2, CRK, CSF1R, CSTB, CTSB, CTSD, DEPDC7, DHX15, DNMT1, DPEP1, DPPA3, DPPA5, DPYSL5, EIF3A, EIF3D, EIF3G, EIF3I, EIF3J, ELAVL2, EML4, EPSTI1, ERH, FAM114A2, FAM13A, FASN, FLNA, FMR1, FOCAD, FSCN1, GIT2, GNAI3, GPHRA, GRB7, GSK3A, HABP4, HNRNPA1, HNRNPA2B1, HNRNPF, HNRNPK, HPF1, HUWE1, IGSF10, KIF2C, KPNA7, LAMB1, LARP1, LDHA, LGMN, LIMA1, MAD2L1, MAP2K1, MCM2, MFN1, MRC1, MTR, NAA50, NCK1, NDC1, NLRP4, NPM3, NRAS, NUP133, OPALIN, OSBPL8, PALM3, PARP16, PCNA, PDLIM2, PGA3, PIK3R1, PPA1, PROSER1, PSMA1, PSMA3, PSMA4, PSMA6, PSMB1, PSMB5, RAB6A, RAB7A, RAN, RBPMS2, RHEB, RIOX2, RNF114, RPL37A, RPS12, RPS13, RPS20, RPS21, RPS25, RPS27A, RPS3A, SEPTIN11, SIN3A, SLC25A22, SLIRP, SNRPE, SPDL1, STAU1, SUB1, SUMO1, SUMO2, TACC3, TEX10, THOP1, TMEM109, TMEM41A, TOM1L1, TRAFD1, TRIM28, TTC16, TUBA1C, TUBB, TUBB8B, TXN2, UBE2C, UBE2T, UHRF2, UPF1, VAMP7, VIM, VLDLR, VPS28, VPS29, WEE2, XPO1

Column: mmc5.xlsx-Sheet1-Unnamed_2
Caption: Supplementary Table S4
Genes (44): ABHD16A, ASMTL, ATP2B1, ATP6V1G1, BLMH, CASP3, CD99, CDCA3, CEP250, CPT2, CTSD, DHX15, DPEP1, EIF3D, EIF3I, FBLN1, FMR1, FSCN1, GSK3A, HNRNPA2B1, HNRNPK, NADSYN1, NDUFAB1, PGA3, PMPCB, POLG2, PSMA1, PSMA4, PSMA5, PSMB1, PSMB5, PTGFRN, RMND1, RPL37A, RPS27A, SFPQ, SOD2, TIGD1, TOM1L1, TRIM28, TXN2, WFDC2, XPO1, ZFAND2A

Column: mmc5.xlsx-Sheet1-Unnamed_7
Caption: Supplementary Table S4
Genes (42): ASMTL, ATP2B1, ATP6V1G1, BLMH, CASP3, CD99, CDCA3, CEP250, CPT2, CTSD, DHX15, DPEP1, EIF3D, EIF3I, FBLN1, FMR1, FSCN1, GSK3A, HNRNPA2B1, HNRNPK, NADSYN1, NDUFAB1, PGA3, PMPCB, POLG2, PSMA1, PSMA4, PSMA5, PSMB1, PSMB5, PTGFRN, RMND1, RPL37A, RPS27A, SFPQ, TIGD1, TOM1L1, TRIM28, TXN2, WFDC2, XPO1, ZFAND2A

Column: mmc9.xlsx-GV-IVO_phenotype-Supplementary_Table_S8_Phenotype_analysis_of_differential_proteins_between_human_GV_and_IVO_oocytes_according_MGI_database
Caption: Supplementary Table S8
Genes (35): APLP2, AURKA, BUB1B, CDK7, CHEK1, COMMD1, COX17, COX5B, COX6B1, CPEB1, CPT2, DNMT1, DPPA3, FLNA, FMR1, FSCN1, HUWE1, KPNA7, LAMB1, MAD2L1, MAP2K1, MFN1, NUP133, RAB6A, RAB7A, RBPMS2, RHEB, SUMO2, TACC3, TEX10, TRIM28, TXN2, UBE2C, UHRF2, UPF1

Column: mmc3.xlsx-Proteins-Unnamed_2
Caption: Supplementary Table S2
Genes (2047): A1BG, AAAS, AAMDC, AARS1, AASDHPPT, ABCB7, ABCB8, ABCD3, ABCE1, ABCF1, ABCF3, ABHD10, ABHD11, ABHD12, ABHD12B, ABHD14B, ABHD16A, ACAA1, ACAA2, ACAD11, ACAD8, ACAD9, ACADM, ACADS, ACADVL, ACAT1, ACAT2, ACCSL, ACLY, ACO1, ACO2, ACOT13, ACOT2, ACOT7, ACOT8, ACOT9, ACOX1, ACOX3, ACP1, ACSL1, ACSL3, ACTC1, ACTG1, ACTL8, ACTN1, ACTN3, ACTN4, ACTR1A, ACTR1B, ACTR2, ACTR3, ADAD1, ADAM15, ADCK5, ADH5, ADK, ADPGK, ADPRS, ADRM1, ADSL, AFG3L2, AFM, AGFG2, AGK, AGPAT3, AGPS, AGT, AGTRAP, AHCY, AHSA1, AHSG, AIFM1, AIMP1, AIMP2, AIP, AK1, AK2, AK3, AK4, AKAP1, AKR1A1, AKR1B1, AKR1B10, AKR7A2, AKT2, AKTIP, ALDH16A1, ALDH18A1, ALDH1A2, ALDH3A2, ALDH4A1, ALDH6A1, ALDH7A1, ALDH9A1, ALDOA, ALDOC, ALG1, ALG13, AMACR, AMBP, AMDHD2, AMPD2, ANKRD13A, ANO10, ANXA1, ANXA11, ANXA5, ANXA6, ANXA7, AOX1, AP1B1, AP1G1, AP1M1, AP1S1, AP2A1, AP2B1, AP2M1, AP2S1, AP3B1, AP3D1, AP3M1, AP3S2, APBA1, APEH, APLP2, APMAP, APOA1, APOA2, APOC3, APOD, APOH, APOO, APOOL, APPL1, APRT, ARCN1, ARF3, ARF4, ARF5, ARF6, ARFGAP3, ARFIP2, ARG2, ARHGAP1, ARHGAP17, ARHGDIA, ARHGEF7, ARL1, ARL2, ARL3, ARL8A, ARL8B, ARMC1, ARMC10, ARMC9, ARPC1B, ARPC2, ARPC3, ARPC4, ARPC5, ARPC5L, ARPP19, ASAH1, ASF1A, ASL, ASMTL, ASPSCR1, ASTL, ATAD3A, ATAD3C, ATG3, ATG7, ATIC, ATL2, ATL3, ATOX1, ATP1A1, ATP2A2, ATP2B1, ATP2C1, ATP5F1A, ATP5F1B, ATP5F1C, ATP5F1D, ATP5F1E, ATP5IF1, ATP5ME, ATP5MF, ATP5MG, ATP5MJ, ATP5MK, ATP5PB, ATP5PD, ATP5PF, ATP5PO, ATP6AP1, ATP6AP2, ATP6V0A1, ATP6V0D1, ATP6V1A, ATP6V1B2, ATP6V1C1, ATP6V1D, ATP6V1E1, ATP6V1F, ATP6V1G1, ATP6V1H, ATPAF1, ATRN, AUP1, AURKA, AZGP1, B3GLCT, B3GNT2, BAG6, BAIAP2, BAIAP2L1, BANF1, BASP1, BCAP29, BCAP31, BCAT2, BCL2L10, BCL2L13, BCS1L, BDH1, BDH2, BLMH, BMP15, BNIP1, BOD1, BOLA2, BPGM, BPHL, BRAP, BSCL2, BSG, BTD, BTF3L4, BUB1B, BUB3, C11orf58, C15orf61, C1QBP, C1RL, C1orf50, CAB39, CABYR, CACNA1D, CACYBP, CAD, CALCOCO1, CALCOCO2, CALM2, CALR, CALU, CAMSAP1, CAMSAP3, CAND1, CANX, CAP1, CAPN2, CAPNS1, CAPRIN2, CAPZA1, CAPZA2, CAPZB, CARHSP1, CARMIL1, CARS1, CASC3, CASP3, CAT, CBR4, CCDC124, CCDC167, CCDC22, CCDC25, CCDC6, CCDC90B, CCM2, CCNB1IP1, CCNI2, CCS, CCT2, CCT3, CCT4, CCT5, CCT6A, CCT7, CCT8, CCZ1B, CD36, CD55, CD81, CD9, CD99, CDC37, CDC37L1, CDC42, CDCA3, CDH17, CDK1, CDK5, CDK5RAP2, CDK7, CDS2, CDV3, CELF1, CEMIP2, CENPE, CEP250, CERT1, CFAP44, CFL1, CFL2, CGREF1, CHCHD2, CHCHD3, CHCHD4, CHCHD6, CHEK1, CHGA, CHID1, CHMP3, CHMP4B, CHMP5, CHMP6, CHORDC1, CHP1, CIAO1, CIAPIN1, CIRBP, CISD1, CISD2, CIT, CKAP5, CKB, CKS1B, CLIC4, CLINT1, CLPB, CLPTM1, CLPTM1L, CLTA, CLTB, CLTC, CLVS2, CLYBL, CMC4, CMPK1, CNBP, CNDP2, CNN3, CNOT1, CNP, CNPY3, CNRIP1, COASY, COCH, COLGALT1, COMMD1, COMMD3, COMMD4, COMMD6, COMMD8, COMMD9, COPA, COPB1, COPB2, COPE, COPG1, COPG2, COPS2, COPS3, COPS4, COPS5, COPS6, COPS7B, COPS8, COPZ1, COQ9, CORO7-PAM16, COTL1, COX17, COX20, COX4I1, COX5A, COX5B, COX6B1, COX6C, COX7A2, COX7A2L, COXFA4, COXFA4L3, CP, CPEB1, CPNE1, CPOX, CPS1, CPSF3, CPT2, CRABP1, CRAT, CRELD2, CRISPLD1, CRK, CROCC, CRPPA, CRYM, CRYZ, CS, CSDE1, CSE1L, CSF1R, CSRP1, CSTB, CSTF2, CTNNA1, CTNNB1, CTNND1, CTPS1, CTSA, CTSB, CTSD, CTTN, CUL1, CUL3, CUL4B, CUL5, CYB5A, CYB5B, CYB5R3, CYBC1, CYC1, CYCS, CYFIP2, CYP20A1, CYP2S1, CYRIB, CZIB, DAD1, DAGLB, DAP3, DARS1, DBI, DCD, DCTN1, DCTN2, DCTN3, DCTN4, DCTPP1, DCUN1D1, DCXR, DDAH1, DDB1, DDHD1, DDOST, DDT, DDX1, DDX19B, DDX39B, DDX3X, DDX4, DDX43, DDX6, DECR1, DEGS2, DEPDC7, DERA, DERL1, DFFA, DGUOK, DHCR24, DHRS11, DHRS7B, DHX15, DHX29, DHX30, DHX36, DHX58, DIABLO, DIAPH1, DIAPH2, DLAT, DLD, DLG3, DLGAP5, DLST, DMAC2L, DNAH5, DNAJA1, DNAJA2, DNAJA3, DNAJA4, DNAJB1, DNAJB11, DNAJB6, DNAJB9, DNAJC10, DNAJC11, DNAJC13, DNAJC3, DNAJC7, DNAJC9, DNM1L, DNM2, DNMT1, DNPEP, DNPH1, DOP1A, DOP1B, DPCD, DPEP1, DPM1, DPP3, DPPA3, DPPA5, DPYSL2, DPYSL5, DRG1, DSTN, DTD1, DTYMK, DUSP3, DUT, DYNC1H1, DYNC1I2, DYNC1LI1, DYNC2I2, DYNLL1, DYNLL2, DYNLRB1, DYNLT1, ECH1, ECHDC1, ECHS1, ECI1, ECI2, ECSIT, EDF1, EEF1A1, EEF1A2, EEF1B2, EEF1D, EEF1E1, EEF1G, EEF2, EFHD2, EFL1, EHD1, EIF1AX, EIF2A, EIF2B3, EIF2S1, EIF2S3, EIF3A, EIF3B, EIF3CL, EIF3D, EIF3E, EIF3F, EIF3G, EIF3I, EIF3J, EIF3K, EIF3L, EIF3M, EIF4A1, EIF4A2, EIF4B, EIF4E, EIF4E1B, EIF4ENIF1, EIF4G1, EIF4G2, EIF4H, EIF5, EIF5A, ELANE, ELAVL1, ELAVL2, ELMOD2, ELOB, ELOC, EMC2, EML4, ENAH, ENDOD1, ENO1, EPB41L2, EPHX1, EPHX2, EPRS1, EPS15L1, EPSTI1, ERH, ERLEC1, ERLIN1, ERLIN2, ERMP1, ERN1, ERO1B, ERP29, ERP44, ESD, ETF1, ETFA, ETFB, ETFDH, ETHE1, EXOC4, EXOC5, EXOSC3, EZHIP, EZR, F13A1, FABP5, FAF2, FAHD2A, FAHD2B, FAM114A2, FAM13A, FAM8A1, FARSA, FARSB, FASN, FASTKD2, FASTKD4, FAU, FBLN1, FBXO2, FBXO22, FBXO7, FBXW12, FBXW9, FCSK, FDFT1, FDX2, FDXR, FECH, FETUB, FH, FHIP2B, FHIT, FIS1, FKBP1A, FKBP2, FKBP3, FKBP4, FLAD1, FLNA, FLNB, FMR1, FN1, FN3KRP, FNTA, FOCAD, FOLR1, FSCN1, FSD1, FTL, FUBP1, FUCA1, FXN, FXR1, FXR2, G3BP1, G3BP2, G6PD, GAA, GAB2, GABARAPL2, GALK1, GALNS, GALNT2, GALT, GANAB, GAPDH, GAPDHS, GAS7, GBE1, GBF1, GC, GCA, GCAT, GCDH, GCHFR, GCLC, GCN1, GDA, GDAP1, GDF9, GDI1, GDI2, GEMIN5, GET3, GET4, GFER, GFM1, GFM2, GFPT1, GFUS, GGACT, GGH, GHITM, GIPC1, GIPC2, GIT2, GLA, GLB1, GLG1, GLMN, GLO1, GLOD4, GLRX, GLRX3, GLRX5, GLUD1, GM2A, GMDS, GMFB, GMPPA, GMPPB, GNAI3, GNAS, GNB1, GNL1, GNPDA1, GNPDA2, GNS, GOLM1, GOLPH3L, GOLT1B, GOT1, GOT2, GPD1, GPD2, GPHA2, GPHRB, GPI, GPR21, GPS1, GPT2, GPX1, GPX4, GRB7, GRHPR, GRN, GRPEL1, GRPEL2, GRSF1, GSDME, GSK3A, GSKIP, GSPT1, GSR, GSS, GSTK1, GSTM3, GSTP1, GSTZ1, GTF2I, GTPBP10, GTSF1, GYG1, H1-8, H2BC15, H3-7, H3C4, H4C6, HABP2, HABP4, HACD2, HACD3, HACL1, HADH, HADHA, HADHB, HARS1, HARS2, HAT1, HBA2, HBB, HBS1L, HDDC2, HDHD2, HDHD3, HDHD5, HECTD1, HENMT1, HEXA, HEXB, HGS, HIBCH, HIF1AN, HINT1, HINT2, HMGB3, HMGCL, HMOX2, HNRNPA1, HNRNPA2B1, HNRNPA3, HNRNPAB, HNRNPCL1, HNRNPD, HNRNPF, HNRNPH1, HNRNPH3, HNRNPK, HOOK1, HOOK3, HOXA1, HP, HPF1, HPR, HPRT1, HPX, HSBP1, HSCB, HSD17B10, HSD17B12, HSD17B4, HSD17B8, HSDL1, HSDL2, HSP90AA1, HSP90AB1, HSP90B1, HSPA1B, HSPA2, HSPA4, HSPA4L, HSPA5, HSPA6, HSPA8, HSPA9, HSPB1, HSPBP1, HSPD1, HSPE1, HSPE1-MOB4, HSPH1, HUWE1, HVCN1, HYI, HYOU1, IAH1, IARS1, IARS2, ICAM1, IDH1, IDH2, IDH3A, IDH3B, IDH3G, IDI1, IFT25, IGBP1, IGF2BP2, IGF2BP3, IGFBP1, IGFBP2, IGFBP3, IGFBP6, IGLL5, IGSF10, IL17B, ILF2, IMMT, IMPA1, IMPA2, IMPDH2, INPP1, IPO5, IPO7, IPO8, IPO9, IQCB1, IQGAP1, IRF6, ISCA2, ISCU, ISOC1, ISOC2, ISYNA1, ITGB1, ITIH1, ITIH2, ITM2C, ITPR1, ITPR2, ITSN2, IVD, IZUMO1R, JMJD7, JPT2, KALRN, KARS1, KCTD5, KDM1B, KGD4, KHDC3L, KHK, KIAA2013, KIF13B, KIF1A, KIF23, KIF2C, KIF5B, KIFBP, KLC4, KLHL18, KLHL7, KNG1, KPNA2, KPNA6, KPNA7, KPNB1, KRT2, KTN1, L2HGDH, LACTB, LACTB2, LAD1, LAMB1, LAMC1, LAMP1, LAMTOR1, LAMTOR2, LAMTOR3, LAMTOR4, LAMTOR5, LANCL1, LAP3, LARP1, LARS1, LASP1, LCMT1, LCT, LDHA, LDHAL6A, LDHB, LDHD, LDLRAP1, LETM1, LGALS1, LGALS4, LGALS8, LGMN, LIMA1, LIN7B, LMAN1, LMAN2, LMAN2L, LMF2, LNPEP, LNPK, LONP1, LOXL2, LPCAT1, LPIN2, LRG1, LRPAP1, LRPPRC, LRRC40, LRRC47, LRRC59, LSM1, LSM14A, LSM14B, LSM2, LSM3, LSM4, LSM6, LTA4H, LYPLA1, LYPLA2, LYPLAL1, LYRM4, LZIC, M6PR, MAD2L1, MAEL, MAGT1, MAN2C1, MANF, MAP1LC3B2, MAP1S, MAP2K1, MAP2K2, MAP4, MAP7D2, MAPK1, MAPK3, MAPKAP1, MAPRE1, MAPRE3, MAT2A, MAT2B, MB21D2, MBOAT7, MCAM, MCAT, MCCC2, MCM2, MCM3, MCM6, MCTS1, MCU, MDH1, MDH2, MECR, MESD, METTL21A, MFF, MFN1, MGME1, MGMT, MGST2, MGST3, MIA2, MIA3, MICOS10, MICOS13, MIF, MINDY3, MISO1, MISP3, MKRN2, MLEC, MLF2, MLYCD, MMGT1, MMS19, MMUT, MOB2, MOGS, MON2, MPDU1, MPI, MRC1, MRM3, MRPL20, MRPL21, MRPL22, MRPL23, MRPL24, MRPL28, MRPL37, MRPL38, MRPL40, MRPL41, MRPL43, MRPL44, MRPL46, MRPL47, MRPS23, MRPS25, MT-ATP6, MT-CO2, MT1F, MT1H, MT1X, MTAP, MTCH1, MTCH2, MTERF3, MTHFD1, MTMR14, MTMR3, MTOR, MTPN, MTR, MTX1, MTX2, MVB12A, MVD, MVK, MVP, MYDGF, MYH10, MYH11, MYH14, MYH9, MYL12A, MYL3, MYL6, MYL6B, MYLK, MYO18A, MYO1B, MYO5A, MYO5B, MYO5C, MYO6, MYOCOS, MZT2B, NAA50, NACA, NADK2, NADSYN1, NAE1, NAGK, NANS, NAP1L1, NAP1L4, NAPA, NAPB, NAPG, NAPRT, NARS1, NARS2, NASP, NAXD, NAXE, NBAS, NCEH1, NCK1, NCK2, NCLN, NDC1, NDRG1, NDRG3, NDUFA10, NDUFA12, NDUFA2, NDUFA5, NDUFA9, NDUFAB1, NDUFAF1, NDUFAF3, NDUFAF4, NDUFB9, NDUFC2-KCTD14, NDUFS1, NDUFS2, NDUFS3, NDUFS6, NDUFS7, NDUFS8, NDUFV1, NDUFV2, NECAP1, NEDD4L, NEDD8, NELL1, NEMF, NENF, NFS1, NFU1, NGRN, NHERF1, NIF3L1, NIPSNAP1, NIPSNAP2, NIPSNAP3A, NIT1, NIT2, NLN, NLRP11, NLRP13, NLRP14, NLRP2, NLRP4, NLRP5, NLRP7, NLRP8, NLRP9, NME1, NME1-NME2, NOMO2, NPC1, NPC2, NPEPPS, NPLOC4, NPM1, NPM2, NPM3, NPTN, NR2C2AP, NRAS, NRBP1, NSDHL, NSF, NSFL1C, NT5DC3, NTAN1, NTPCR, NUCB2, NUDC, NUDCD1, NUDCD2, NUDCD3, NUDT1, NUDT14, NUDT2, NUDT21, NUDT5, NUDT9, NUP133, NUP93, NUP98, NUTF2, OARD1, OAT, OCRL, ODR4, OGDH, OGDHL, OLA1, OOEP, OOSP2, OOSP4A, OPA1, OPA3, OPALIN, ORM1, ORM2, ORMDL2, OS9, OSBP, OSBPL8, OSTC, OSTF1, OTOF, OTUB1, OTUD4, OTULIN, OVCH1, OXCT1, OXSM, OXSR1, OXT, P4HB, PA2G4, PABPC1L, PABPC4, PABPC4L, PABPN1L, PACSIN2, PADI6, PAFAH1B1, PAFAH1B2, PAFAH1B3, PAFAH2, PAICS, PAIP1, PAIP2B, PAK1, PAK2, PALM3, PANK2, PARK7, PARP16, PATL2, PBXIP1, PC, PCBP1, PCBP2, PCMT1, PCNA, PCP4L1, PCYOX1, PCYOX1L, PDAP1, PDCD5, PDCD6IP, PDCL, PDCL3, PDF, PDHA1, PDHB, PDHX, PDIA3, PDIA4, PDIA5, PDIA6, PDK3, PDLIM1, PDLIM2, PDP1, PDPR, PDXDC1, PDXK, PDXP, PEA15, PEBP1, PEDS1-UBE2V1, PELO, PEX11B, PFAS, PFDN1, PFDN2, PFDN4, PFKFB2, PFKL, PFKM, PFKP, PFN1, PFN2, PGA3, PGAM1, PGD, PGK1, PGLS, PGLYRP2, PGM1, PGM3, PGP, PGPEP1, PGRMC2, PGS1, PHACTR3, PHB1, PHB2, PHEX, PHF6, PHPT1, PHYHD1, PICALM, PIGK, PIGS, PIGT, PIGU, PIK3R1, PIN1, PIP4K2C, PIP4P1, PISD, PITHD1, PITPNA, PITRM1, PIWIL1, PIWIL3, PKM, PLAA, PLAAT3, PLB1, PLCG2, PLCL1, PLIN3, PLK1, PLS1, PLS3, PMPCA, PMPCB, PNLDC1, PNPLA6, PNPO, PODXL, POFUT1, POLDIP2, POLG, POLG2, POMGNT2, PON2, POR, PPA1, PPA2, PPAT, PPCDC, PPCS, PPIA, PPIB, PPID, PPIF, PPIH, PPIL1, PPM1A, PPM1B, PPM1F, PPME1, PPOX, PPP1CA, PPP1CB, PPP1R11, PPP1R7, PPP2CA, PPP2R1A, PPP2R1B, PPP2R2A, PPP2R5D, PPP4R1, PPP5C, PPP6C, PRADC1, PRDX1, PRDX2, PRDX3, PRDX4, PRDX5, PRDX6, PREB, PREP, PREPL, PRKAR1A, PRKAR2A, PRKCSH, PRKRA, PRMT5, PROSER1, PRPS1, PRPS2, PRPSAP1, PRPSAP2, PRSS3, PRUNE1, PRXL2A, PSAP, PSMA1, PSMA3, PSMA4, PSMA5, PSMA6, PSMA7, PSMB1, PSMB2, PSMB3, PSMB4, PSMB5, PSMB6, PSMB7, PSMC1, PSMC2, PSMC3, PSMC4, PSMC5, PSMC6, PSMD1, PSMD10, PSMD11, PSMD12, PSMD13, PSMD14, PSMD2, PSMD3, PSMD4, PSMD5, PSMD6, PSMD7, PSMD8, PSME1, PSMF1, PSMG1, PSMG3, PTBP2, PTDSS2, PTGES3, PTGFRN, PTGR1, PTK2, PTPA, PTPMT1, PTPN1, PTRHD1, PTS, PTTG1, PYCR1, PYGB, QDPR, QNG1, RAB10, RAB11B, RAB11FIP5, RAB14, RAB18, RAB1A, RAB1B, RAB21, RAB22A, RAB27A, RAB2A, RAB2B, RAB3A, RAB3D, RAB3GAP2, RAB4A, RAB4B, RAB5B, RAB5C, RAB6A, RAB6B, RAB7A, RAB8A, RAB8B, RABGGTA, RABIF, RABL6, RAC1, RACK1, RAD23B, RAE1, RALA, RALB, RAN, RANBP1, RANBP3, RAP1B, RAP1GDS1, RARRES2, RARS1, RARS2, RASA1, RBBP4, RBBP7, RBBP9, RBP1, RBP4, RBPMS2, RBX1, RCC2, RCN2, RDX, REEP4, RER1, RETREG3, REXO2, RHEB, RHOA, RHOT1, RIGI, RIMKLA, RINT1, RIOX2, RMDN3, RMND1, RNF114, RNF14, RNF40, RNF7, RNH1, RNPEP, RPA1, RPA2, RPA3, RPAP3, RPL10, RPL10A, RPL11, RPL12, RPL13, RPL13A, RPL14, RPL15, RPL17-C18orf32, RPL18, RPL18A, RPL19, RPL21, RPL22, RPL23, RPL23A, RPL24, RPL26, RPL27, RPL27A, RPL28, RPL29, RPL3, RPL30, RPL31, RPL34, RPL35, RPL35A, RPL37A, RPL38, RPL4, RPL5, RPL6, RPL7, RPL7A, RPL8, RPL9, RPLP0, RPLP1, RPLP2, RPN1, RPN2, RPS10, RPS11, RPS12, RPS13, RPS14, RPS15A, RPS16, RPS18, RPS19, RPS2, RPS20, RPS21, RPS23, RPS24, RPS25, RPS26, RPS27, RPS27A, RPS28, RPS29, RPS3, RPS3A, RPS4X, RPS5, RPS6, RPS6KA1, RPS6KA3, RPS7, RPS8, RPS9, RPSA, RRAGB, RRAGC, RRBP1, RRM2B, RTCA, RTCB, RTN3, RTN4, RTN4IP1, RTRAF, RUVBL1, RUVBL2, SACM1L, SAMM50, SAR1A, SARS2, SCAMP1, SCAMP2, SCARB2, SCCPDH, SCFD1, SCP2, SCRN2, SCYL1, SDF2L1, SDHA, SDHB, SDHC, SDSL, SEC13, SEC16A, SEC22B, SEC23A, SEC23IP, SEC24C, SEC61A1, SEC61B, SEC63, SEL1L, SELENOF, SENP8, SEPHS1, SEPHS2, SERBP1, SERPINA1, SERPINA3, SERPINA7, SERPINE2, SERPING1, SET, SFPQ, SFXN1, SFXN3, SFXN4, SGPL1, SH3BGRL2, SH3BP2, SH3GL2, SH3GLB1, SH3GLB2, SH3KBP1, SHMT2, SHOC2, SHTN1, SIL1, SIN3A, SIRT5, SKIC8, SKP1, SLC16A1, SLC1A4, SLC25A1, SLC25A10, SLC25A11, SLC25A12, SLC25A13, SLC25A15, SLC25A19, SLC25A20, SLC25A22, SLC25A25, SLC25A26, SLC25A3, SLC25A31, SLC25A4, SLC25A5, SLC25A6, SLC26A6, SLC27A4, SLC30A3, SLC35A4, SLC3A2, SLC66A3, SLC9A6, SLIRP, SMARCA2, SMS, SMYD5, SNAP29, SND1, SNF8, SNRPD3, SNRPE, SNX1, SNX12, SNX2, SNX3, SNX30, SNX4, SNX5, SNX9, SOD1, SOD2, SORT1, SPCS2, SPCS3, SPDL1, SPOCK1, SPR, SPTAN1, SQOR, SRFBP1, SRI, SRM, SRP68, SRP72, SRPRA, SRPRB, SSBP1, SSR1, SSR4, ST13, STAM2, STAMBP, STAU1, STIP1, STK31, STK38L, STK39, STMN1, STMN2, STOM, STOML2, STRAP, STT3A, STT3B, STUB1, STX12, STX3, STX4, STX6, STXBP2, STXBP3, SUB1, SUCLA2, SUCLG1, SUDS3, SUGT1, SUMO1, SUMO2, SUN1, SUPV3L1, SURF4, SYAP1, SYNCRIP, SYNJ2BP-COX16, SYPL1, SYT2, SYVN1, TACC3, TACO1, TAGLN2, TALDO1, TARBP1, TARS1, TASOR2, TATDN1, TBC1D13, TBC1D15, TBCA, TBCB, TBCC, TBCD, TBCE, TCL1A, TCL1B, TCOF1, TCP1, TDRD6, TDRKH, TECR, TEX10, TEX2, TEX264, TF, TFAM, TFG, TGM7, THEM6, THNSL1, THOP1, TIGD1, TIMM13, TIMM23B, TIMM44, TIMM50, TIMM8A, TIMM9, TIMP2, TIPRL, TK2, TKFC, TKT, TLE6, TLE7, TLN1, TM9SF2, TM9SF3, TM9SF4, TMBIM1, TMED1, TMED10, TMED2, TMED3, TMED8, TMED9, TMEM109, TMEM11, TMEM126A, TMEM143, TMEM167A, TMEM205, TMEM245, TMEM256, TMEM41A, TMEM43, TMEM63B, TMEM97, TMSB10, TMSB4X, TMX1, TNFAIP8, TNPO1, TOLLIP, TOM1L1, TOMM22, TOMM34, TOMM40, TOMM70, TP53BP1, TPD52, TPD52L2, TPI1, TPM1, TPM3, TPP2, TPR, TPT1, TRAF2, TRAFD1, TRAP1, TRAPPC1, TRAPPC11, TRAPPC3, TRAPPC4, TRAPPC5, TRIM23, TRIM28, TRIM71, TRIP12, TRIP13, TRMT10C, TRMT112, TRRAP, TSFM, TSG101, TSLIG3A, TSLIG3B, TSLIG3C, TSN, TSNAX, TSTD1, TTC1, TTC16, TTC17, TTC9C, TTLL12, TTR, TUBA1C, TUBA4A, TUBAL3, TUBB, TUBB8, TUBB8B, TUBG1, TUBG2, TUBGCP2, TUBGCP3, TUFM, TULP3, TWF1, TXN, TXN2, TXNDC12, TXNDC15, TXNDC17, TXNDC5, TXNL1, TXNRD1, TYSND1, UBA1, UBA5, UBA6, UBAP2, UBAP2L, UBE2C, UBE2D3, UBE2G1, UBE2H, UBE2I, UBE2K, UBE2L3, UBE2M, UBE2N, UBE2O, UBE2Q2, UBE2T, UBE2V2, UBE2Z, UBFD1, UBQLN1, UBR4, UBXN1, UBXN11, UCHL1, UCHL3, UFC1, UFL1, UFM1, UFSP2, UGDH, UGGT1, UGP2, UHRF1, UHRF2, UMPS, UPF1, UPP1, UQCR10, UQCRB, UQCRC1, UQCRC2, UQCRFS1, UQCRH, UQCRQ, UROD, USO1, USP14, USP15, USP47, USP5, USP7, USP9X, UXS1, VAMP3, VAMP7, VAPA, VAPB, VARS1, VAT1, VCL, VCP, VDAC1, VDAC2, VDAC3, VIM, VKORC1L1, VLDLR, VPS13C, VPS16, VPS25, VPS26A, VPS26B, VPS28, VPS29, VPS33A, VPS35, VPS36, VPS37C, VPS45, VPS4A, VTA1, VWA5A, VWA8, WARS1, WASHC4, WASHC5, WDCP, WDFY1, WDR1, WDR44, WDR54, WDR77, WDSUB1, WEE2, WFDC2, WFS1, WIPF2, WIPI2, XPNPEP1, XPO1, XPO7, XRCC6, YARS2, YBX1, YBX2, YBX3, YKT6, YRDC, YWHAB, YWHAE, YWHAG, YWHAH, YWHAQ, YWHAZ, ZAR1, ZAR1L, ZBTB40, ZDHHC13, ZFAND2A, ZP1, ZP2, ZP3, ZP4, ZSWIM3, ZW10
